Paper: PMC4371885
Source: Rummagene, which extracts columns of genes from supplementary tables. Genes are given as human symbols even where the study used another organism, and not in the table's order.

Column: elife03743.nxml--Unnamed_0
Caption: All of these rank lower than Pitx2 (see above and Table 1, Table2, Table3, **Table 4**)  Genes identified from the screens, sorted according to their ranking in Vg1-unlike > Vg1-like in isolated anterior halvesDOI: http://dx.doi.org/10.7554/eLife.03743.011Gene symbolSLC5A1UPK1BEDNRBFSTL4GABARB2KCNAB1MYLKCBLN4GLRA3SLC14A2DIO3KCNMA1GRB10CALD1MAFAOLFML3---GABRA1
Genes (16): SLC5A1, SLC14A2, FSTL4, KCNMA1, UPK1B, KCNAB1, GRB10, MAFA, EDNRB, MYLK, CBLN4, GABRA1, OLFML3, GLRA3, CALD1, DIO3
